Source: Rummagene, which extracts columns of genes from supplementary tables. Genes are given as human symbols even where the study used another organism, and not in the table's order.

Genes (39): ACSS1 ACSS2 BAX CDKN1A CREBBP EP300 FHL2 FOXO1 FOXO3 FOXO4 H1-4 H4C1 H4C11 H4C12 H4C13 H4C14 H4C15 H4C16 H4C2 H4C3 H4C4 H4C5 H4C6 H4C8 H4C9 HDAC4 HOXA10 KAT2B MEF2D MYOD1 PPARGC1A SIRT1 SIRT2 SIRT3 SIRT7 TP53 TUBA1B TUBB2A XRCC6
Column: 41388_2018_430_MOESM1_ESM.xlsx-HDAC_Class_III-Gene_Symbol
Caption: of genes were mainly enriched in four signaling pathways (Fig. 3b and Supplementary Table **S1**)  Supplementary Table S1

Genes (54): ARRB2 AXIN1 BAMBI CAMK2A CAV1 CCN2 CTNNB1 DAB2 DACT2 DAXX DYNLRB1 EIF2A FKBP1A GRB2 ITCH MAP3K7 NEDD4L OCLN PARD6A PDPK1 PML PPP1CA PPP1R15A PPP2CA PPP2CB PPP2R2A RHOA RNF111 RPS6KB1 SHC1 SKIL SMAD2 SMAD3 SMAD4 SMAD7 SMURF1 SMURF2 SOS1 SPTBN1 STRAP TAB1 TAB2 TGFB1 TGFB2 TGFB3 TGFBR1 TGFBR2 TGFBR3 WWP1 XIAP YAP1 YWHAE ZFYVE16 ZFYVE9
Column: 41388_2018_430_MOESM1_ESM.xlsx-TGF-beta_receptor_signaling-Gene_Symbol
Caption: of genes were mainly enriched in four signaling pathways (Fig. 3b and Supplementary Table **S1**)  Supplementary Table S1

Genes (38): ATR ATRIP BRCA2 CCNA2 CDC25A CDC25C CDC6 CDK2 CEP164 CHEK1 CLSPN FANCD2 FBXW11 HUS1 MCM2 MCM7 MDM2 NBN PLK1 PPP2CA PPP2R1A PPP2R2B RAD1 RAD17 RAD51 RAD9A RFC2 RFC3 RFC4 RFC5 RPA1 RPA2 SMARCAL1 TIMELESS TIPIN TOPBP1 YWHAB YWHAZ
Column: 41388_2018_430_MOESM1_ESM.xlsx-ATR_signaling-Gene_Symbol
Caption: of genes were mainly enriched in four signaling pathways (Fig. 3b and Supplementary Table **S1**)  Supplementary Table S1

Genes (34): ABL1 ABRAXAS1 ATM BID BLM BRCA1 CDC25A CDC25C CHEK2 COP1 CTBP1 DCLRE1C FANCD2 H2AX KAT5 MDC1 MDM2 MRE11 NBN RAD17 RAD50 RAD9A RBBP8 RNF8 SMC1A SMC3 TERF2 TOP3A TP53BP1 TRIM28 UBE2N UIMC1 XRCC4 YWHAB
Column: 41388_2018_430_MOESM1_ESM.xlsx-ATM_pathway-Gene_Symbol
Caption: of genes were mainly enriched in four signaling pathways (Fig. 3b and Supplementary Table **S1**)  Supplementary Table S1

Paper: PMC6318220
